Paper: PMC9104995
Source: Rummagene, which extracts columns of genes from supplementary tables. Genes are given as human symbols even where the study used another organism, and not in the table's order.

Column: molecules-27-02749.nxml--Gene_Symbol
Caption: using GeneMANIA, which demonstrated that IFI44L was the top ranked gene in the network (**Table 1**)  Top ranked genes extracted from the network constructed from rheumatoid arthritis and periodontitisIF44LMX1OAS2MX2IFI35IRF9UBE2L6IFIT5IFIT1EIF2AK2
Genes (9): EIF2AK2, IFI35, IFIT1, IFIT5, IRF9, MX1, MX2, OAS2, UBE2L6
